Paper: PMC10630611
Source: Rummagene, which extracts columns of genes from supplementary tables. Genes are given as human symbols even where the study used another organism, and not in the table's order.

Column: mmc6.xls-Supplementary_Dataset_4-Unnamed_16; mmc6.xls-Supplementary_Dataset_4-Unnamed_17; mmc7.xls-Supplementary_Dataset5-Unnamed_16; mmc7.xls-Supplementary_Dataset5-Unnamed_17
Caption: Supplementary Dataset S5
Genes (41): CYP2R1, IL12RB1, PRKAB2, CRPPA, SEPTIN4, EFNA1, HSD11B2, STMN1, ASAH2, GSTK1, ALAS2, IL10, AGPAT4, MTMR8, PDE9A, PTGES, P2RY14, ADRM1, CTPS2, CYP17A1, RAG1, ATP7B, AANAT, CA13, IRAK2, GLDC, GBP5, COX6A1, SIGLEC1, BCAR1, BMP8B, SLC12A2, UBE2D2, GCH1, CDK1, CACNB4, MAFA, KCNJ8, VKORC1, RENBP, FZD6

Column: mmc6.xls-Supplementary_Dataset_4-Unnamed_21; mmc7.xls-Supplementary_Dataset5-Unnamed_21
Caption: Supplementary Dataset S5
Genes (31): TMSB4Y, STMN1, CTPS2, CYP2R1, SIGLEC1, CA13, MTMR8, CRPPA, GLDC, PRKAB2, CDK1, P2RY14, SLC12A2, GBP5, IL10, GSTK1, AANAT, IRAK2, ATP7B, FZD6, AGPAT4, BHLHA15, ALAS2, KCNJ8, DOCK4, PSD3, BMP8B, GCH1, IL12RB1, PDE9A, SEPTIN4

Column: mmc6.xls-Supplementary_Dataset_4-Unnamed_23; mmc7.xls-Supplementary_Dataset5-Unnamed_23
Caption: Supplementary Dataset S5
Genes (16): PEX12, MAFA, CACNB4, EFNA1, HSD11B2, UBE2D2, ASAH2, RENBP, BCAR1, VKORC1, ADRM1, COX6A1, VPS37C, RAG1, CYP17A1, PTGES
